Paper: PMC6558224
Gene lists read by software from the paper's tables and supplementary files (Rummagene). Names were converted to human gene symbols, whatever the organism studied; row order is not kept.

Column: mmc4.xlsx-Table_S4-Unnamed_3; mmc8.xlsx-Table_S8-Unnamed_3
Caption: 2782 DMPs for cells with the antigen-presenting potential (CD14+ and CD19+ cells) (Fig. 3B, **Table S4**)  Table S4Significant DNA methylation changes shared across cell types identified using omicsNPC
Genes (1086): AARD AARS1 ABCF2 ABLIM1 ABR ACAA2 ACACB ACAP3 ACOXL ACP1 ACTR1B ACTR6 ADAD1 ADAMTS10 ADAMTS12 ADAMTS16 ADAMTS2 ADAMTS6 ADAMTS7 ADAMTSL2 ADAT2 ADCY9 ADGB ADGRA1 ADGRB2 ADGRD1 ADGRL1 ADI1 ADIRF AFAP1L2 AFF3 AGAP1 AGER AGO2 AGPAT1 AHRR ALDH18A1 ALDH2 ALDH3A2 ALDH4A1 ALKAL2 ALOX5 AMER3 ANK1 ANKK1 ANKRA2 ANKRD11 ANKRD13A ANKRD2 ANKRD33 ANKZF1 ANO1 ANP32A AOAH APAF1 APBA2 APEH APLF APLNR ARFRP1 ARHGAP10 ARHGAP20 ARHGEF1 ARHGEF10 ARHGEF10L ARHGEF17 ARHGEF4 ARID3A ARL6 ARL8B ARMC5 ARNT2 ARSK ARVCF ASB1 ASB18 ASIC2 ASPH ASTN2 ATAD3A ATAD3C ATAT1 ATCAY ATP11A ATP1A2 ATP2B4 ATXN1 ATXN2 ATXN7L1 AUH AXIN2 B3GALT6 B4GALNT3 B4GALT7 BACE2 BAG2 BAHCC1 BAIAP2 BCAS3 BCAT1 BCDIN3D BDH1 BEND4 BICD1 BNIP2 BOC BOP1 BPGM BRD2 BRD4 BRMS1 BRMS1L BUD13 BZW1 C12orf56 C12orf76 C15orf40 C16orf90 C19orf18 C1QTNF6 C1QTNF9 C1orf87 C2CD5 C3 C6orf47 C6orf89 CA5A CALB2 CALD1 CALHM3 CAMK2A CAMK2D CASZ1 CATSPERG CC2D2B CCDC14 CCDC141 CCDC33 CCDC40 CCDC47 CCDC6 CCDC74A CCDC85C CCDC90B CCHCR1 CCM2 CCNF CCNO CCSER1 CD163L1 CD244 CD74 CDC14A CDC42BPB CDH23 CDIN1 CDK2 CDK3 CDKN2AIP CDNF CECR2 CEP350 CERK CFAP74 CFHR5 CHD9 CHERP CHGA CHI3L1 CHLSN CHRNE CHST12 CHST13 CHST8 CIMAP2 CIPC CKB CLCN7 CLCNKA CLDN10 CLDN14 CLEC17A CLEC2D CLMP CMIP CNDP1 CNN2 COA1 COL11A2 COL23A1 COL4A1 COPA COPS5 COQ3 COQ5 CPEB1 CPNE7 CPSF6 CR1 CRACDL CREM CRMP1 CRYBA2 CRYBG3 CSF2 CSNK1A1 CSNK1A1L CST11 CTDSPL2 CTNND2 CTSZ CTTN CUX1 CX3CL1 CX3CR1 CYBC1 CYP1A1 CYP2E1 CYP2W1 CYP4F22 CYRIB CYTH1 DAZAP1 DCLK2 DCPS DCTD DDC DDX10 DDX49 DEAF1 DERA DGCR2 DGKG DGKI DGKZ DHCR7 DHDDS DIP2C DLGAP2 DLGAP4 DMAP1 DMPK DMRTB1 DMXL2 DNTTIP2 DOK3 DPPA5 DPYS DRC11 DRC5 DRG2 DSCC1 DTNBP1 DUSP12 DYDC2 EBF2 ECE2 ECHDC1 EDAR EDC3 EEF2 EGF EGFL8 EHD3 EIF2B2 EIF4E EIF4EBP3 ELOVL6 EMC9 EMILIN1 EML3 EN2 ENTREP3 EPB41L1 EPHA10 EPHA8 EPM2A EPN3 EPS8L1 EPX ERC1 ERCC3 ERGIC1 ERI3 ERICH1 ESRP1 ETFB ETNPPL ETV3L EXD3 EXOC2 EXTL1 F7 FAHD2A FAM131A FAM131B FAM184B FAM241A FAM50B FAM53B FAM53C FAT1 FBXL18 FBXO22 FBXO41 FFAR4 FGF14 FHAD1 FHIT FHL2 FIMP1 FKBP4 FLACC1 FLOT1 FLT3LG FN1 FN3K FNDC3B FNDC4 FNDC5 FOXC1 FOXH1 FOXK2 FRMD4A FRMPD2 FSCN2 FSTL4 FTH1 FZD7 GAB1 GAB2 GABRR2 GAD1 GALNT9 GAR1 GATA5 GATAD2A GCSAM GDF5 GEM GET4 GFRA2 GIMAP7 GIPC2 GJB6 GLB1L2 GLI3 GMDS GMEB2 GNB1L GNB5 GNG4 GNG7 GNS GOLGA1 GOLPH3 GPC6 GPD1L GPRC5C GRAMD2B GRB2 GRID2 GRIK4 GRIN1 GRM2 GRPEL1 GSE1 GSN GSTA1 GTF2H4 H1-1 H1-5 H1-8 H2AC21 H2AJ H3C2 HAAO HACD3 HAS1 HCN2 HCN4 HDAC10 HDAC4 HDHD3 HELZ2 HERPUD1 HES6 HFE HIC2 HLA-A HLA-DMB HLA-DPB1 HLA-DQB1 HLA-DRA HLA-DRB1 HLA-DRB5 HMGB2 HMGCL HMMR HMOX1 HNF1B HOPX HOXA4 HOXC4 HOXD4 HPN HS6ST1 HSD17B3 HSPA1L ICAM1 IFI35 IFI44L IFIH1 IFITM2 IGFBPL1 IHH IL17C IL17F IL36R IMMT INAVA INCENP INMT INPPL1 INSYN2B INTS3 IQCE IQCJ IQGAP1 IQSEC1 IQSEC3 IRAK2 ITGA2 ITGAE ITPK1 ITPR2 ITPR3 ITSN2 JAK2 JMY KCNG2 KCNG4 KCNH8 KCNIP4 KCNK17 KCNK2 KCNK4 KCNQ1 KCNQ5 KDM4B KIAA0753 KIAA1671 KIF19 KIFC1 KIRREL3 KLC1 KLHDC7A KLK13 KLK5 KMT5B KPRP KRABD3 KRABD5 KRT23 KRT35 KRT71 KRT72 KSR1 L3MBTL3 LAMP1 LANCL1 LCE3E LDLRAD2 LENG1 LGALS9 LGR6 LGSN LHFPL6 LHPP LHX6 LIN7A LMAN1L LMO7 LMTK2 LMX1A LMX1B LOXL3 LOXL4 LPCAT1 LRCH1 LRFN2 LRIG1 LRP1 LRP11 LRP12 LRP4 LRRC1 LRRC14 LRRC2 LRRC24 LRRN2 LRRN4CL LSM10 LTB LTBP3 LTBP4 LYSMD3 MACROD1 MAD1L1 MAEA MAGEL2 MAGI1 MAGI2 MAP3K20 MAPK10 MAPK14 MARCHF2 MAST4 MAZ MBD1 MBP MC3R MCC MCCC2 MCF2L MCPH1 MCTP1 MCTP2 MDH2 MED13L MEF2C MEIS2 MIB2 MICA MICAL2 MIEF1 MINDY3 MNT MOB4 MPIG6B MRGPRF MRPL50 MRPS12 MRPS30 MRPS33 MSH5 MSI1 MT2A MTA1 MTERF4 MTHFD2 MTOR MTR MYB MYH3 MYL6 MYLK MYO1D MYO7B MYOCD MYOM2 MYPOP MZT2A NBAS NBPF10 NCALD NCCRP1 NCKAP5 NCOA4 NCOR2 NDC1 NDE1 NDRG4 NDUFA11 NDUFA7 NDUFS7 NECAB3 NEFH NES NGEF NGFR NLRP7 NMB NMT1 NMUR1 NOD2 NOL10 NOTCH4 NPAS4 NPEPL1 NR4A3 NRBF2 NRCAM NRXN1 NRXN2 NSD2 NSUN5 NT5E NTN1 NTNG1 NUB1 NUP210 NUP62 NXF1 NXN OASL OCEL1 OPRD1 OPRM1 OR11G2 OR12D2 OR12D3 OR2A14 OR2H1 OR2J3 OR2M2 OR51I2 OR5H15 ORAI2 OSBPL3 P2RY2 PA2G4 PABPC1L PAG1 PALLD PAPSS1 PARD3 PARG PCCA PCSK4 PCSK6 PDE11A PDE3A PDE4DIP PDE6B PDE8A PDE8B PDP2 PEG3 PELI1 PELI3 PENK PEX2 PFAS PFKFB3 PGAP3 PGBD5 PHACTR2 PHB2 PHF2 PHLDB2 PIGT PIP4K2A PITPNM2 PITX2 PIWIL2 PJA2 PKD1 PKD2L2 PLA2G4C PLAAT3 PLAGL1 PLAGL2 PLCB2 PLD2 PLEC PLEKHA7 PLEKHG4B PLPPR5 PLRG1 PNLDC1 PNMA8A PNOC PNPLA7 POLD2 POTEA POTEF PPA2 PPARGC1A PPIF PPM1B PPP1R18 PPP1R3D PPP2R5C PPT2 PRDM16 PRDM4 PRICKLE1 PRICKLE2 PRKAG2 PRKAR1B PRKCA PRKCZ PRLR PRR3 PRR5L PRRC2A PRRX1 PRX PSAPL1 PSD3 PSG3 PSMA8 PSMD9 PSMG4 PSPH PTPRF PTPRG PTPRJ PTPRN2 PTPRO PVALB QRFPR QTGAL RAB20 RAB3B RABEP1 RABGAP1L RAD1 RAD51B RALYL RANBP3L RAP1GAP2 RASGEF1C RASSF3 RB1CC1 RBBP8NL RBM19 RBM20 RBM39 RBMS1 RBP3 RDH11 RDH14 RECQL5 REEP6 RER1 RETREG1 RFX8 RGS22 RHBDF2 RHCG RHPN1 RIC1 RIMKLB RIMS3 RIN3 RNF121 RNF144A RNF168 RNF212 RNF213 RNF39 RNF6 RNLS ROBO4 ROR1 RORA RP1 RPA1 RPH3A RPH3AL RPL3 RPL9 RPS24 RPS6KA2 RPS7 RPTOR RRAGA RRP12 RRP36 RTEL1 RTF1 RTN4 RUNX3 SALL4 SAMD11 SAXO4 SBNO2 SCAMP2 SCAND3 SCD5 SCFD2 SCMH1 SCN4A SCN4B SCNM1 SCO2 SCRN1 SCTR SDCCAG8 SEC14L1 SEC23IP SELENOW SFSWAP SFT2D3 SFTPD SGPP2 SH2D4A SH2D4B SH3GLB2 SHANK2 SHC4 SHKBP1 SIM2 SKIDA1 SLC10A7 SLC12A5 SLC12A6 SLC17A3 SLC20A1 SLC22A23 SLC22A3 SLC23A1 SLC24A4 SLC25A18 SLC25A35 SLC25A42 SLC35D1 SLC35E2B SLC38A10 SLC38A8 SLC41A1 SLC41A3 SLC44A4 SLC45A4 SLC46A2 SLC48A1 SLC4A11 SLC52A3 SLC5A10 SLC6A16 SLC6A18 SLC6A19 SLC6A5 SLC7A14 SLC7A5 SLC7A9 SLC9A1 SLC9A3 SLFN12L SLFN5 SLIT1 SLN SMAD9 SMARCC1 SMCR8 SMURF2 SMYD3 SNCAIP SNCG SNED1 SNRNP200 SNRPC SNTG2 SNU13 SNW1 SNX29 SOAT1 SOBP SORCS2 SOX6 SP140L SP6 SPART SPATA13 SPATA17 SPATC1 SPATS2 SPDEF SPDYA SPEF1 SPEN SPHK1 SPINK13 SPINK14 SPINK8 SPMAP2 SPOCK1 SPOCK2 SPSB4 SPTBN2 SRA1 SRCIN1 SRGAP3 SRSF11 SRSF3 SS18L1 SSH2 ST8SIA5 STAT5A STMN4 STOX2 STPG1 STUB1 STX11 SUGCT SUN1 SUPT6H SVEP1 SYNDIG1L SYNE1 SYNGAP1 SYNJ2 SYNJ2BP SYNM SYNPO SYT11 SYT15 SYT17 SYT3 TAF4 TAFA5 TAGLN3 TATDN3 TBC1D10C TBC1D14 TBC1D22A TBC1D3H TBC1D5 TBC1D9 TBCD TBX2 TBXA2R TCF25 TCIRG1 TDP1 TEFM TEKT4 TENM4 TFDP1 TFG TGFBR1 TGM5 THBS2 THBS4 TIAM1 TIMM10B TLE2 TLR10 TMC8 TMCO4 TMEM115 TMEM121B TMEM132D TMEM176B TMEM179B TMEM196 TMEM201 TMEM231 TMEM65 TMEM67 TMPRSS11B TMPRSS4 TMPRSS9 TMTC1 TMTC2 TNFRSF11B TNFRSF1A TNIK TNK1 TNNT1 TNNT3 TNPO2 TNXB TOX2 TP73 TPM2 TPMT TPST2 TRIM4 TRIM71 TRPM1 TRPM2 TRPM5 TRPS1 TRPV3 TRUB1 TSPAN1 TSPAN11 TSPAN2 TSPAN3 TSPAN33 TTC3 TTC7A TTF2 TTLL8 TTN TUBB2A TUBB6 TUBGCP5 TULP2 TWSG1 TXNL4A U2SURP UBE2E2 UBE2F UBE3D UBTD2 UBXN7 ULK1 UNC93A UPK1A UQCC2 USP22 USP35 USP36 USP44 USP49 USP6NL UTP23 UTRN UVRAG VAT1L VAV2 VNN1 VPS26C VPS53 VTI1B VWA3B VWA8 VWF WAPL WBP2NL WDFY4 WDR1 WDR19 WDR4 WDR86 WDR88 WHR1 WIPF2 WLS WNT11 WNT3 WNT7A WNT8A WT1 XKR6 XPNPEP1 XXYLT1 XYLT1 YDJC YJEFN3 ZBTB20 ZBTB22 ZBTB46 ZC3HAV1 ZDHHC1 ZEB2 ZFHX3 ZFP69B ZFPM1 ZFTA ZFYVE28 ZIC1 ZIM2 ZNF205 ZNF230 ZNF25 ZNF26 ZNF395 ZNF396 ZNF414 ZNF428 ZNF446 ZNF480 ZNF490 ZNF506 ZNF529 ZNF549 ZNF562 ZNF587 ZNF649 ZNF658 ZNF695 ZNF703 ZNF784 ZNF786 ZNF804B ZNF808 ZNF841 ZNF845 ZSCAN18 ZSCAN4 ZYG11A
